Source: Rummagene, which extracts columns of genes from supplementary tables. Genes are given as human symbols even where the study used another organism, and not in the table's order.

Genes (11): ATOSA BATF C3AR1 CEACAM1 GNA15 HLA-DPB1 MTCH1 NMRK1 RPGRIP1 TGFBI ZDHHC19
Column: v1.xml-Table_3-Gene_symbol

Paper: PMC4734362
